Gene lists read by software from the paper's tables and supplementary files (Rummagene). Names were converted to human gene symbols, whatever the organism studied; row order is not kept.

Genes (626): STXBP5L PTPRR RND3 DNAJB5 RBFOX1 RAB40A CFAP300 SPC24 SLITRK1 HSD17B3 GPM6B RNF112 SCNN1A CHST2 ACTG2 EFS KBTBD12 HPCAL4 LAPTM4A TENM3 PMP22 ID3 DPYSL3 SCN7A BMPER S100A2 TRPC7 FAM124A C2CD4A FOXQ1 CSPG4 SEMA3D C14orf132 SPARCL1 TPM2 VCL ARK2C MAL FOXF1 DUSP4 RBMS3 BCL2 RTP1 ALDH1A2 KCNU1 ADTRP AVPI1 PRR16 MAP1B MFSD2A CXCL13 MOB3B GDF15 FEZF1 ADRA1D EGFL6 GLI3 HAS2 AFAP1L2 GPR87 NRG1 TRIB1 ENKUR NID1 PFKFB3 CPA6 EBF2 CAPG ECEL1 RBPMS RASL10B GPR37 ISL2 FRMD6 RPL22L1 SRL ANO1 NRXN3 SDK1 PAPPA2 CORO1C HFE NEK2 TGFBR3 EFEMP1 EPB41L3 VIT KATNAL1 ACOT11 KCNK3 STMND1 NT5C1A SGK1 KCNK10 KCNJ3 TAFA1 JPH2 TINAGL1 VAV3 AKR1B10 TACR2 FHL1 TNFRSF18 KCNMB1 S100A6 GJA3 KCNF1 KLHL14 ABCA4 ANXA2 DDR2 KRT6A CALD1 RARG MYOCD EMILIN3 EFNB1 PYGL CNTNAP5 FGL1 TNS4 NTF3 KCNAB1 PPP1R12B SMTNL2 CPED1 ID4 MBNL2 TGM4 SLC51B ACSL6 GRIN2A STAC KRT7 SVIL MYO1H PKD1L2 NEURL1B CYP27C1 DKK3 SLC14A1 CKMT2 SOST KLHL38 FAM107B EID3 CDK5R1 GPRC5A COL23A1 TIMP4 PABPC4L PCDH7 PDLIM1 ACTL8 LSAMP CSRP1 LMO3 LGR6 SORCS2 GPR19 SCARA3 FGF10 APCS KCNH5 CYP26B1 MYBPHL RADX PRICKLE2 FN1 VWA5B1 MOV10L1 RIMS4 BNC2 SERPINB1 VAT1L HLF RAB11FIP2 DNAH5 KBTBD13 SLC17A8 NEURL3 AQP9 TENT5A RPRM BATF CD38 SPOCK3 TENT5B GLIS3 RCAN2 PRDM11 CCDC80 CAMK1G CSRP2 TMOD1 ECT2L ETV4 TTC29 LIPG ARHGAP20 BMP7 KCNG4 SMTN PNMT LINGO2 SLC26A3 PTGS2 KCNA2 CPNE5 RERG KRT5 INMT TBX4 MAS1 HMGCLL1 AHNAK2 MEIS2 PLK1 SDC1 NRP2 ASPH LRIT2 C1QTNF7 AGTR1 NCAM1 IL1R2 SCN11A NEGR1 SYNM TGM5 TNS1 ADCY5 EFHC2 LYPD6B FOSL1 HTR4 CLVS2 DDX53 ROBO2 CDKN3 RAB38 IRAG1 HTR1E TNIK RSPO3 ADGRD1 MEIS1 NIPAL4 NUP210 CASQ2 PROM1 COL14A1 UGT2B4 PCBP3 ANGPT1 ZNF385B ANXA1 SLC47A1 ITIH5 HAAO ANXA13 NR4A3 SSPN AQP2 LPAR1 ZNF423 PRPS2 CYP19A1 GLDN TNN ANO6 SGCG IL33 ZNF750 SLC25A47 TRHDE NCS1 SERPINA3 DCDC2C CXCL17 LRRK2 SLC5A8 HECTD2 PALLD KCNMA1 NAV2 SIX3 ASB5 CRYGN CD300LG MGARP NSG1 ANO4 APOH THSD7B NCAPH FASN ART4 EHD2 SLC8A1 PTGDS MRGPRF IL19 ADRA1B CHST3 GPX3 ROR2 IL36R CRB1 CIART CCDC141 DPT MYOF FAM107A WFDC1 GPR161 JAZF1 SORBS1 KY CNR1 CAMK1D FAM9B NHS HSPB6 TRPM3 NMUR1 TCN2 PIK3R1 PTGIS PRKCB ACSS3 GBA3 PALM2AKAP2 LONRF3 CACHD1 TMEM100 PAPPA ME1 SLC2A9 LCA5 ANK2 SPATC1 ADCY8 PDE1C ZEB1 CHRDL2 FILIP1L MCAM PPARGC1A HSPB7 WFDC2 PLEKHG3 GSC HOXD11 SALL1 ZBTB7C PTGER2 EPHA2 ID1 OLFM4 SH2D1A GJC1 FXYD6 NKAIN1 GSTP1 NDP SERPINF1 KIAA0408 BEND5 ANKRD33B RASL11B GCOM1 ITPR1 STARD8 RALGAPA2 MADCAM1 DTNA FLNA STAC2 NTRK3 PHYHIP SUPT20HL2 SH3PXD2B ALDH3A1 CIMIP1 CHRM2 EDNRB P2RX2 SGPP2 FOXF2 PGF CBLN4 DCN HSPB3 LGALS3 INSM1 SLC6A7 MORC1 FERMT2 DUSP2 PAX7 TYRP1 SCARA5 KSR1 PIK3C2G TPM1 DAAM2 EFEMP2 FLRT3 FGFRL1 RASL12 CDH4 RAMP1 NRCAM CDC42EP3 TWIST2 CDIN1 ANGPTL1 TGFB3 MROH2B HACD4 TBX5 ILK CNN1 SLC41A2 LARGE1 GLIS1 DAPP1 CCNJL MXRA7 PLEKHA2 PRTFDC1 ADCYAP1R1 ROBO1 PPP1R1A PROK1 FAM163B PDPN SPON1 CDK15 SOX5 ADGRB3 CCDC3 ST8SIA1 PLA2G2C KCNJ8 PDGFC GJA1 SLC16A5 C1orf105 CLIC4 ISYNA1 DGKG RASGRF1 SRD5A2 JAKMIP2 C1QTNF1 TMEM37 CAPN6 C11orf87 TMEM200B KCNH1 PLA2G2D MCC EDN3 STUM MATN2 ITGA9 MC4R PHLDA1 PDZRN4 CSRNP3 LMOD1 HES4 EPHB1 DCSTAMP B4GALNT4 ADAMTS18 SPEG MTTP CIBAR2 CDH23 CRYAB SNPH WNT2B CYP24A1 VEPH1 FBXL22 FAT3 RRAS TIMP3 BICD1 SLC24A2 KLHL33 EPS8L3 ANO5 CDKL1 NACAD FZD7 PCARE DNAJB1 CLU ITGB3 C8B TRIM29 GAS1 ITGB8 OPTC MKI67 MYLK TSPAN18 CCN5 ENPP6 EGLN3 DIXDC1 HAPLN2 TMEM212 PLA2G4A KIAA1614 DMD PROC CCKAR DPF1 CCDC178 NEFL KITLG KCNS2 PDE7B PDK4 PI16 LYVE1 POPDC2 CTTNBP2 GFRA2 GALNT13 COMP EFNA5 H4C4 NEBL SLC25A45 HSPB8 CLXN GALR1 CLIC6 PLLP SYNPO2 STOX2 ITGA2 LRTM1 SLC43A1 RHOB ATP1B1 FRMD3 TSHZ3 CAMK2G KCNB1 PLAC9 SPTBN2 RHOBTB2 FHOD3 CTF1 INSYN2A IL17C PTGS1 RGS7BP NELL2 FGFR2 LRRC17 CYP2J2 TACC1 SACK1C LMX1B ABHD6 COL21A1 PAK3 PTGES DSC3 LRGUK ASIC2 RFPL4B SLC16A7 CPA1 MAMLD1 CIDEA IRAK3 TAGLN NTM CAV2 DES LDB3 SACK1B EMX2 EDIL3 DDIT4 ANP32E AKAP19 SLCO3A1 CFAP45 MECOM ADRA1A MLC1 CA12 DNAJC5B SBSPON SAMD12 FLNC DCHS2 SMIM21 TSPAN2 ITGA8 REPS2 LCN9 TRIP13 PRKCA GDF10 SNAP25 HRH2 GNAL SLC28A3 INSYN2B TSLP EYA1 TCF23 APOB DEFB1 AFF2
Column: 41598_2024_62256_MOESM7_ESM.xlsx-Table_S1-Supplementary_Table_S1_The_intersect_genes_of_AR_and_RNA

Genes (209): BARX1 KLHL1 IGF2 SYT4 PLA2G2E ANO3 CA1 CDC20 UGT1A1 CNTN5 HOXB5 NRIP3 FREM3 NEK2 SELENOV CAMKV ASPN LHX5 SCG3 AMH PTCHD3 FMR1NB H3C2 CFC1B MMP13 CDC20B SLC38A8 NKX6-1 MUC5AC UGT2B11 VSX2 MMP11 UNC13A SULT1E1 CER1 DPEP1 ATP12A LMX1A KLK14 IDO2 AVPR1B BARHL1 PNMA5 MUCL1 SYT5 FABP7 CHGB PAH SOX11 FOXG1 SIX3 NRSN1 DYTN SSTR1 FAM163B C22orf42 PPP3R2 TEX19 TG LHX2 AKR1D1 H3Y1 TOP2A HPSE2 CPNE9 PADI3 ZNF716 CTHRC1 MYBL2 SCRT1 PCSK1 PLCXD3 SLC26A3 NETO1 MAGEC1 SLC17A1 IGFL2 HTR3C SPSB4 IGSF10 AQP12B COMP SAGE1 PTPRR OTOR HMX1 GABRA2 PROK1 RTBDN TLCD3B IL36RN VIP CRYGD TROAP GPR83 KIF20A STMN2 TLX1 CT83 ASZ1 ZFR2 ADAM18 DIRAS2 HPR FGF19 PATE4 AMBN BMP6 LPL CEACAM5 UGT2A3 AKR1C3 VAT1L KRT75 ZPLD1 ADAM29 EPYC CDK5R2 XKR7 UGT2B10 ZIC5 KIF18B LIPF SP9 DHRS2 SLC9A3 INSL5 CLCA4 UBE2C CCDC194 ALB PPFIA2 ITGBL1 UTS2B MYH2 LHX9 ACTL6B TTC29 CCDC83 TRIM31 VWA5B1 ASIC2 H3C11 ANKRD30A SPAG17 MYT1 NKX2-5 GLRA3 C6orf15 LY6G6C SYNGR3 GRIN3A TMEM215 FAM131B TAC3 LEFTY2 ANPEP ST6GALNAC5 CLRN3 COL11A1 KRT9 SPRR2F GOLGA7B NKX3-2 CARD18 TRPM5 SCGB3A1 MROH2A BBOX1 UGT2B15 CLDN18 SFRP4 MAB21L1 NEIL3 C13orf42 SLC6A19 ECEL1 COL10A1 GDF3 NSG2 KCND2 DLGAP5 IBSP DGKK HOXC12 GRXCR1 OBP2B NXPH1 TUNAR LOC102724971 CENPA GBX2 PRSS55 DAPL1 CPLX2 CT45A10 AZU1 RLN1 KIF14 SLC5A8 CYP3A4 LRTM2 EFNA2 CA6 RRM2 CHI3L2 FOXB1 CLEC2L PCDH11Y
Column: 41598_2024_62256_MOESM7_ESM.xlsx-Table_S8-Supplementary_Table_S8_Genes_related_to_extraprostatic_extension

Genes (365): HTR2A KIF6 KIF18B SMOC1 PRMT5 KLF12 ALDH1A2 RASAL2 ATP1B2 STAU2 SACK1H FZD5 ATP6V1B1 MYLK3 AMBRA1 SPDYE3 MAB21L1 NOL6 MCMDC2 ZMIZ2 NELL1 CNTNAP1 TFRC CASZ1 FASTKD1 ZNF668 CHD5 HRG ZNF142 MS4A2 MYO16 SNAP25 ETV4 HCAR2 WNT7A BBS9 RANBP2 SPATS2L UBA2 SEMA4G MYBBP1A KDM2B FZD10 SUPT16H TRPM5 GBP4 ADH6 PCDHB11 CBX8 BAHD1 ADAMTS8 TET1 FBXO46 SYNE1 CSNK1E MTTP LPIN1 FGD5 DMXL1 APOB RFC1 CREB3L2 GAL3ST4 ADCY5 ADARB1 ZNF250 DMWD KBTBD12 AGFG1 DCP2 SIX2 RBPMS2 LRP6 BHLHE40 FGF3 CCDC80 SMARCA1 TRAF3IP2 SURF4 MTCL2 BASP1 STYXL1 BUB1B TYMS SLC5A7 ZFAND4 SGSH NR1I3 ANKLE2 ITPR1 GPNMB RORA FHL5 DSN1 PID1 NR2C2AP ESRP1 TSPAN9 DACH2 PLXNA2 ABCC10 NTNG2 SHROOM4 ST18 SERPIND1 SNX19 KCNH8 STOX2 UBR2 HECTD4 LPCAT4 DLC1 TMEM132D REG3A C19orf47 TNFRSF4 CYP27B1 THBS4 EPHB1 SCN3A HTT TCF3 NEK1 GPLD1 APC TTK SNX5 IRAK3 ESCO2 XDH AKAP6 TMTC2 SREBF2 SCUBE3 PNCK SEMA6C DHX16 BRCA1 TLE1 RNLS NF2 PLXNA3 SIGLEC1 CR1L DEPDC1B BAG6 MAN2A2 SEPHS1 SSTR1 PFKFB1 PRRC2B STXBP5L EFNB3 TRPV6 CENPF CDH22 STK4 DNMT3B PRDM2 FRK GNAZ ZSCAN26 ACKR2 MSX2 RAPGEF1 LAMA1 SOX5 EPRS1 FMO2 ZSWIM4 ELFN2 CDC25B ZNF324 CERCAM FUT4 RELA PCDHB5 TIPARP HERC1 TSHZ2 GREM2 PLCB4 CKMT2 U2AF2 GMPR SMC2 XPNPEP2 TTLL12 SSB C3 NLRP4 FMN1 FBN3 RAD51 SNX25 NCKAP5 SPOCK3 STK26 PPP1R42 HARBI1 YME1L1 PCDHGB6 RECQL4 LRRC43 SNX33 ITGA2 TUBD1 ZNF182 LRP1B CDCA2 DGKH GLIS1 PSD2 JADE1 F13A1 GRIA1 STING1 ZNF365 NIN ZNF598 S100PBP ANO4 ZBTB20 C9 AFAP1 ZNF569 CFAP20 MYO19 GJB5 SACK1C PTCH2 TACC1 GARNL3 ADAMTSL3 CACNA2D2 CFAP263 PPM1B ARID4B CACNA1G CYP4F3 NTRK1 ATP10A UNC13B DLGAP3 KPNA1 KIAA0753 P4HA1 KIFAP3 ADGRE5 PDZRN3 SRSF12 ATF7IP2 CPS1 PLIN3 DENND4B RPTOR DNAJC10 TAF1L TDRD6 DUOX1 SLC7A14 FBXO39 KLK3 POLD1 TEX26 PLG CCNB1IP1 ERBB2 CCN4 LRP2 CPXM1 DNA2 ADAMTSL2 ENTPD3 SLC35E4 CDH26 EXTL1 CCDC157 SLC4A1 SLIT1 LRRC75B SCIN EPB41L2 CRY2 RBM34 ITK YARS2 ACSS1 CROT ARHGEF26 ZFP28 HIVEP2 ZNF536 METTL13 GATA4 SOS1 PNLIPRP3 FCRL3 VARS1 LMAN1 PIGR FBXO5 TNFAIP6 A4GALT CHST3 PDGFD PCDHGA6 PCDHA8 CPSF7 JAK1 MYOT LGR6 SRPX ERF DCAF13 TP53 GPAT2 PCDH7 NFATC1 MSH2 ADCY2 DNAH10 ERICH3 CEP170B PXDN BFSP1 SMAD7 COL14A1 TRIM2 NLRP13 PTEN KLF5 SMAD4 FH GSTM5 SIGLEC15 TMEM102 SHROOM2 CPAP PCID2 SLC12A7 VPS41 ESF1 PLEKHA4 ELN ADAMTS15 CACNB4 VWA5A SIGLEC9 H2AC6 TDRD1 DEPDC1 PAPPA ARHGAP36 SS18L1 ARAP1 CDYL GRIN2A URB2 FOXA1 CHST8 PPAT CLSTN3 FBXL7 EXT1
Column: 41598_2024_62256_MOESM7_ESM.xlsx-Table_S11-Supplementary_Table_S11_Expression_and_mutation_related_genes_in_prostate_cancer

Genes (337): CYP27A1 VTCN1 LDHC AKR1B1 MNMIP1 CCDC169 PON1 EID3 LRRC9 LGALS3 ZFP37 TMEM154 H2BC9 LRP4 PTN KLF11 SLFN11 KRT5 PCYT1B GCKR ARMCX2 RNLS SOSTDC1 GPRASP1 HDAC9 ELF4 LAMC2 ADCY4 FER1L5 TMEM79 CEP15 CD74 TAGLN FAM78A NCKAP5 TMLHE KRT17 CYBA RNF217 FMOD EYA4 HNF1B DIRAS3 TMEM106A RND2 ORM1 HABP2 CPA1 MEIS2 TEX55 S100A2 NEU1 MMP14 IL11RA INPP5F DYNLT5 CDKL2 ANGPTL1 MYT1 SLFN12 CPNE8 DLEC1 MAOB TMEM178A ADPRHL1 NINL SSPN FES ADAM28 MARVELD1 RPL7A ZNF502 CCR7 HDDC2 MXRA7 TGM1 SLC25A43 NDNF KLF8 HOXA7 KRT15 SLC16A1 RAPGEFL1 CCDC181 EFS WFDC2 ACP5 TRO UAP1 APOBEC3G ZSCAN20 ZDHHC1 EVC2 ZBTB18 C9orf152 HIF3A NUDT12 PDE8B CCDC122 PLBD1 RIBC2 ARMCX1 IL36R CLIP4 BHMT2 TDRD5 PRKCB CAPG ANKDD1B FBXO30 RGS1 KCNE3 KIAA1614 NRSN2 ARL4C TMEFF2 GSTM2 RARB TRAF3IP3 CLDN14 KLRG2 MT1E BRINP3 STEAP4 TAL1 YAP1 C19orf33 PHB2 AFAP1L2 HOXD10 FAXDC2 AGR2 NACC2 SLC35G2 CD40 PRDM5 BCO1 RARRES2 ACTL10 GNG4 ZBED8L METTL24 DBI FBXO27 PGAP4 SLC7A8 CYP2W1 ZNF233 SP100 ALDH3A1 SLC43A3 EHHADH EPSTI1 RGN TMEM129 CASP10 BCAM ITPRIPL1 HAPLN3 MCF2 CD44 PTK6 TSKU SCUBE2 EEF2 SHROOM1 NEDD4L PON3 ZNF334 ELL3 PROM1 FZD10 GFRA3 ZNF69 S100A16 TAF1D CLDN7 FBXL2 TMEM106C CRYZ PYCARD SERP2 SERPINB1 TRAK1 UBXN10 STK33 NMI CACHD1 ARHGAP10 ADPRH DUOX1 PAH SLC16A5 CDO1 B3GNT8 KLK3 DYNLT3 ADH6 RABGGTB ZNF578 ECHDC3 BST2 GSTM4 PLAT TBC1D1 CX3CL1 ARMCX4 IGF1 GOLPH3 HLF LGALS7B CRACR2A JPH2 KLK2 HOXA10 HFE IL17RE SHISA9 USP54 SPARCL1 ARHGDIB UQCC1 TMEM40 ADAM32 ME3 TF EMILIN2 ZNF714 SLC46A3 ANXA2 HNF1A TUBA4A SLC36A4 TUBB6 EDARADD TP53AIP1 FERMT1 SHROOM4 CYB5R2 NAPRT RGS22 FAIM2 IRAK3 TFCP2 ACSF2 LTF CFTR FBXO17 GP2 RPS2 GALC TBX4 GSTP1 ALOX15B RIN1 TRIP6 EPB41L3 WBP2NL MPV17L LAYN RASSF7 ID4 ZNF418 RLN1 ELMO3 LPAR1 GPX3 SPMIP5 TMEM26 CNN3 CYBRD1 ANGPT1 CCK TTC28 DNAH14 AKAP19 PKP1 CBR4 EPHX3 SPAG6 GALNT14 SP140L GRIA3 SLC45A2 PLAAT5 KLK1 DISP1 COL17A1 SSX1 NLRC3 AKNA C1orf116 PDGFRB OR52I1 KCNH2 USP31 FASN VSNL1 RDH5 SYNGR2 ZNF454 TDRD1 DHCR24 GPX7 N4BP2L1 BHLHA15 LGALS3BP APOBEC3D BATF RAB34 HEXA TEAD3 AMT GPRC5C KRT7 ACOX2 FAHD2B ANKRD65 MBNL2 HAAO CSTA HSPB1 ALDH1A3 PPFIBP2 OR51E2 MEIS1 APOBEC3C QPCT TGM4 TOX3 MFAP4 DUSP6 MUC13 CCDC178 KLK10 LRCH2 ISL2
Column: 41598_2024_62256_MOESM7_ESM.xlsx-Table_S17-Supplementary_Table_S17_Genes_related_to_both_methylation_and_expression

Genes (19): CENPF PBK RFC4 PARD6A RPL12 FOXM1 MYC RAD51AP1 CCNE2 RAD51 GINS2 BUB1B TUBB4B CDK7 ORC6 TTK ECT2 RFC3 KIF11
Column: 41598_2024_62256_MOESM7_ESM.xlsx-Table_S20-Supplementary_Table_S20_19_leading_edge_genes

Genes (180): KLF4 NFE2L2 TFAM FOXA2 KLF10 MECP2 VDR GLI1 SUB1 OVOL1 PROX1 TFAP2C RBPJ CIC NSD2 ID1 SOX6 HOXB13 NFIA STAT2 MBD2 HOXC6 FLI1 SMAD4 TCF7L1 IRF9 THAP1 FOXA1 MYB NFATC3 HOPX ERG NFYB TP53 BATF3 RORC ARID5B NR2E3 ZNF503 MITF STAT3 TBXT TFEB TAL1 ETV4 KMT2C HOXA1 SSRP1 RELA MAF1 ATF3 KLF3 ZNF574 YEATS4 MTA1 JARID2 TEAD4 SP1 ATF6 TCF3 ZZZ3 HINFP BCL11B E4F1 TCF7L2 SOX2 IKZF3 SP2 ZBTB33 RREB1 SMAD3 TET2 BMAL1 NKRF ZIC2 TADA2B PITX2 MYC ZNF609 LIN28A MYCN SATB1 JUN E2F1 IRF1 PRDM11 ETS1 AR NFIL3 ZNF410 SOX15 HOXC4 KLF6 NR0B1 HOXB4 MEOX1 RUNX1 SON GATA1 PRDM1 PAX9 FOXC1 HAND1 AFF4 CTCF ZFX LIN28B ELF4 HAND2 FOXD1 IRF3 DNAJC2 MYBL1 KHSRP CENPA YBX1 MESP2 ARID1A MEF2C TP63 ZFP36L2 FOSL1 PAX2 FOXO1 GRHL2 NR2F2 ZFP90 ERF ZFPM2 RFX5 SIX5 SFPQ RUNX3 E2F3 NKX2-5 YY1 ARID4B MYRF ESR1 PDX1 ARID2 BCLAF1 CBFB BCL11A MYBL2 IRX4 BACH2 FOXD3 ZNF347 BCL6 TFDP1 HMGB2 CEBPD GATA3 YBX3 POU3F2 NR2C2 ZBTB16 SETDB1 TEAD2 HNF4A GATA2 TBX3 HSF1 SREBF1 SREBF2 EPAS1 XPA NFATC1 KLF5 JUND SRF ZNF622 MAZ TRPS1 SMAD5 ESR2 FOXM1 ATF4 DLX1
Column: 41598_2024_62256_MOESM7_ESM.xlsx-Table_S21-Supplementary_Table_S21_transcription_factors_of_19_leading_edge_genes

Paper: PMC11111877
